Paper: PMC11025316
Gene lists read by software from the paper's tables and supplementary files (Rummagene). Names were converted to human gene symbols, whatever the organism studied; row order is not kept.

Column: NIHMS1980936-supplement-1.pdf-2-Gene
Genes (21): UBA2, PIAS4, SENP2, SUMO3, PIAS1, SENP6, PIAS3, SENP7, HPRT1, SAE1, PIAS2, SENP5, UBE2I, SUMO4, GAPDH, SENP1, ACTB, SUMO2, RPLP0, SUMO1, SENP3
